Paper: PMC8524670
Gene lists read by software from the paper's tables and supplementary files (Rummagene). Names were converted to human gene symbols, whatever the organism studied; row order is not kept.

Column: PRP2-9-e00870.nxml--Hepatic_CYP_enzyme
Caption: inhibition of hepatic and intestinal CYP enzymes, respectively, were estimated in Table 1. Table **6**  Estimates of E max, EC50, and R 3 for CYP mRNA induction by zanubrutinib in three preparations of human hepatocytesCYP1A2CYP2B6CYP3A4CYP2C8CYP2C9
Genes (7): CYP2C19 CYP1A2 CYP2C9 CYP2C8 CYP2B6 CYP3A4 CYP2D6

Column: PRP2-9-e00870.nxml--CYP_and_hepatocyte_preparation
Genes (5): CYP2C8 CYP2B6 CYP3A4 CYP1A2 CYP2C9
